Source: Rummagene, which extracts columns of genes from supplementary tables. Genes are given as human symbols even where the study used another organism, and not in the table's order.

Genes (24): ACTA2, ACTG1, ACTG2, AMBP, ANXA2, ANXA5, BGN, CAVIN1, CFL1, ECH1, FGB, GALK1, GSN, GSTP1, HSPB1, KRT9, LASP1, LMNA, PKM, RSU1, SORBS2, TAGLN, TPM2, VIM
Column: 1415-4757-GMB-45-3-e20210419.nxml--Gene
Caption: non-jaundice patients were identified by MS/MS. They included 17 upregulated and 7 downregulated proteins (**Table 2**)  Identification results of proteins expressed in obstructive jaundice vs. non-jaundice patientsACTA2ACTG2ACTG1TPM2TAGLNVIMANXA2ANXA5GSNCFL1LASP1SORBS2KRT9LMNAECH1GALK1PKMAMBPGSTP1FGBBGNHSPB1CAVIN1RSU1

Paper: PMC9469107
